Paper: PMC7577981
Gene lists read by software from the paper's tables and supplementary files (Rummagene). Names were converted to human gene symbols, whatever the organism studied; row order is not kept.

Column: 41467_2020_19119_MOESM4_ESM.xlsx-Sheet1_2-gene
Caption: In total, we sequenced 735,483 BMMCs from **1**  Supplementary Data 1
Genes (31): ASXL1, BCOR, CBL, CSF3R, DNMT3A, ETV6, EZH2, FLT3, GATA2, IDH1, IDH2, JAK2, KIT, KRAS, MPL, MYC, NPM1, NRAS, PHF6, PPM1D, PTPN11, RUNX1, SETBP1, SF3B1, SMC3, SRSF2, STAG2, TET2, TP53, U2AF1, WT1
